Gene lists read by software from the paper's tables and supplementary files (Rummagene). Names were converted to human gene symbols, whatever the organism studied; row order is not kept.

Genes (29): CCL14, CCR7, CD4, COL1A2, COL2A1, COL9A2, COL9A3, CXCL8, FASLG, FYN, IL12RB2, IL16, IL17F, IL1B, IL1R2, IL24, IL33R, IL7R, ITGA11, ITGA8, ITK, LAMA5, LCK, MAF, NFATC2, PIK3CD, THBS2, TNFRSF21, ZAP70
Column: animals-14-02058.nxml-Table_2-Abbreviation

Genes (5): DENND1B, NDUFB6, PRELID1, SLC25A40, SMOX
Column: animals-14-02058.nxml-Table_3-Symbol

Paper: PMC11273842
